Source: Rummagene, which extracts columns of genes from supplementary tables. Genes are given as human symbols even where the study used another organism, and not in the table's order.

Genes (22): ACAD8 ACADM ACADS ACADSB ACADVL ACAT1 ARG1 ASL ASS1 CPS1 CPT1A FAH GCDH HLCS HMGCL IVD MAT1A OTC PAH PRODH SLC22A5 SLC25A13
Column: fped-12-1366891.nxml-Table_1-Gene

Paper: PMC10993727
